Paper: PMC10576520
Source: Rummagene, which extracts columns of genes from supplementary tables. Genes are given as human symbols even where the study used another organism, and not in the table's order.

Column: skad277.nxml--TF
Caption: data, and only 21 were affected (FDR P < 0.10) when SCFP was fed (**Table 3**)  Top 50 predicted transcription factors (TF) based on differentially expressed genes (DEG) using ChIP-X Enrichment Analysis 3 (ChEA3). Ileal epithelium RNAseq data were from Holstein cows fed a Saccharomyces cerevisiae fermentation product or a control diet during feed restriction for 5 d (40% of ad libitum intake)OSR1CCL14PRRX1PRRX2TSHZ3NFATC4TBX18GLIS2GLI2MEOX2HEYLHAND2FOXF1GLI3MKXFOXS1AEBP1TEAD3FOXC2TWIST1TCF21OSR2HIC1PCGF2ATOH8GLIS1PRDM6TEAD1TWIST2RARBTEAD2ZEB1SNAI2FOXF2MEOX1HOXC6HOXB3FOXL1ELK3SHOX2ZNF469NR2F2HOXD8HOXD4CREB3L2ZHX3TCF7L1NKX61HOXA2NR2F1
Genes (49): NR2F1, HAND2, TEAD3, MKX, PCGF2, PRRX1, NFATC4, HOXC6, PRRX2, HOXA2, TCF7L1, FOXS1, HOXB3, FOXF1, TCF21, SNAI2, AEBP1, FOXF2, HEYL, OSR1, OSR2, NR2F2, ZNF469, HIC1, SHOX2, GLIS1, CCL14, HOXD8, FOXL1, ATOH8, ZHX3, MEOX1, PRDM6, ELK3, CREB3L2, HOXD4, TEAD2, GLI3, TWIST1, GLI2, TEAD1, FOXC2, ZEB1, TWIST2, TSHZ3, MEOX2, RARB, TBX18, GLIS2

Column: skad277_suppl_supplementary_file_s1.xlsx-Table_S2_primers-Table_S2_GenBank_accession_number_sequence_and_amplicon_size_for_Bos_taurus_used_to_analyze_gene_expression
Caption: methods below. Cows were fed a basal diet of corn silage and alfalfa hay (**Supplementary File 1—Table S1**)  Click here for additional data file
Genes (26): GCNT3, B3GNT3, GALNT18, NFATC2, RELN, FLNA, CDKN1C, THBS3, BIRC3, PTGIS, PPP2R2B, GATA4, RBL2, GALNT5, ACHE, GPX8, FMO5, GSTA1, RRM2B, CCL4, FASLG, CSF2, AOX1, CCL14, CCL21, PLA2G4A

Column: skad277_suppl_supplementary_file_s1.xlsx-Table_S3_corr-Table_S3_Pearson_Correlation_Coefficients_between_RNA-seq_CPM_and_RNA_qPCR
Caption: methods below. Cows were fed a basal diet of corn silage and alfalfa hay (**Supplementary File 1—Table S1**)  Click here for additional data file
Genes (14): CCL21, GALNT18, CXCL12, CXCL14, GALNT5, B3GNT3, GSTA1, GPX8, CCL14, CCL16, AOX1, CCL4, ITGA2, GCNT3

Column: skad277_suppl_supplementary_file_s1.xlsx-Table_S7_DEG-Unnamed_4
Caption: methods below. Cows were fed a basal diet of corn silage and alfalfa hay (**Supplementary File 1—Table S1**)  Click here for additional data file
Genes (1457): SARDH, TMEM198, RAB15, ELN, FHL2, WDR35, OTULINL, DIPK2B, HACD2, BAG3, RNGTT, IL27, GLB1L, NLRC3, ITGAE, SLC18A1, PROSER2, PLIN4, IQCE, KALRN, PPFIA1, CC2D2A, AKAP12, PSMA1, GLP1R, SFTPD, RNF19A, HEXIM2, PLCB4, AGBL2, TTC7A, UBE2V1, NRAS, ALS2CL, ARAP2, AP1AR, CYBRD1, MTM1, CCL21, GYG2, A4GNT, PIAS1, PLEKHG5, PPP3R1, SYNPO, CORO2B, VTA1, GFRA4, MUC20, CAMSAP2, ZBTB16, CTDSPL, NAPEPLD, CCDC80, ZFP57, NFATC2, GSN, CSNK1G1, KCNN2, FERMT1, TRAF3IP3, SLC35F1, LGALS1, NECAP2, HOXD9, TCIM, CARD6, TBKBP1, SLC4A3, ROR2, ASB5, PROS1, RAB35, PUS1, HHAT, FGF2, TGFBI, FREM2, G3BP2, SMARCD3, EPHB4, IFNGR2, TAMALIN, TDRP, ARHGEF25, RAP1GAP, SCUBE3, ADGRL1, DAAM2, FBLN2, IGSF8, ZNF205, GPR18, DNAJB5, MADD, SH3BGR, EPHB2, RGS7, RALGPS1, FZD6, TMEM17, MON1A, NUDT7, CDADC1, CTHRC1, PADI4, YTHDC2, MFAP5, ACTR3, H6PD, FIGNL2, SPON2, UBR2, THBS1, TRAT1, DMAC2, CEP350, IGDCC4, MAP1A, GSDMC, RADIL, SEPTIN6, EPB41L2, SSX2IP, TPM1, STAC, ITGA2, FAM107A, HHIPL1, CRAT, APP, TIGIT, TCEA2, PFKM, PRKD2, PTGDS, ACAP3, SPEF1, TRIB3, PLCG2, SNED1, JPT2, MAP3K20, FLNC, DPEP3, RCN3, RERG, ADCY7, NUPR1, PAK3, KCNQ1, BIRC6, CCDC138, RAB23, TMOD2, FMOD, RAI2, ADAM7, TRABD2B, NPDC1, MSH4, CYB5R4, SOD2, MSANTD3, TOR1AIP2, CTR9, DAB2, ARMCX1, LIN9, POMK, CCDC85A, USP34, TENM2, DRC8, SNPH, TIMP3, MCU, FBN3, RASSF10, EDAR, ATP8A1, SLC7A2, HOXD8, SYT7, GAS1, TCF21, OGN, ITPKC, RAP2C, GSTA1, LYPD6B, TTLL7, SVEP1, MEGF6, APCDD1L, SBDS, NYAP1, TEAD3, CNOT1, COL6A5, ARPC1B, FOXP2, CKAP4, KDM6A, GFM2, PPIL6, KPNA1, CSGALNACT1, NOX5, MTUS2, ANO1, ARVCF, SCML2, MTMR1, B3GNT9, WASF3, GNA13, MEST, ENKD1, PRICKLE1, ARSH, COQ8A, HCFC1R1, RIMKLB, DRAM2, BMP6, PTPRS, FAM20B, RAP1GAP2, DYNC2I1, TSPAN4, GLT8D2, SALL1, NID2, CPNE8, FAS, CERCAM, RASA1, C7, SHANK3, EXTL1, KIAA0408, AARS2, CCDC71L, RCAN2, SLC12A4, TXNRD3, CLIP2, SLC16A11, LRRC17, NCOA1, TAGLN, CCL16, ROR1, TIE1, PCSK1N, CD3G, CPZ, PRRG1, CXCL14, CFI, HK1, MMP24, SOX4, NRXN2, LMCD1, OSBPL5, SLIT2, FASLG, ZNF438, ADGRV1, ATP6AP2, CNTN1, PATZ1, DAPP1, PPP1R12B, FIGN, SYNPO2, GJA1, F2R, FLYWCH1, STAG2, RIOK3, RCOR2, TLN2, CDKL1, ANKRD50, PLSCR4, DENND6B, LRP4, CAMKK2, MTMR12, WDR17, ZFAND1, TRMT1L, HAPLN1, IPO7, FOXD3, FHL3, PTPDC1, COXFA4, ZC3HAV1L, LRRC8D, LZTFL1, PTK7, TMEM47, TMEM132A, KLHL17, CADM1, SCHIP1, RAB3A, MFSD8, MIEF1, ACTG2, GNA14, CTSF, NTM, PPP2R5A, EVA1C, CYB5B, SV2B, CMC2, FGR, CAPSL, PHLDB2, RSPH3, NRXN1, PYY, COLGALT2, ADGRB3, CEPT1, B4GALNT2, BLTP3B, ERG28, CHST14, ZC4H2, GRB2, DLL1, IFT46, PYROXD2, DNAJC16, ORAI2, ETV4, CYS1, CNOT7, IFT140, EEF1D, PVRIG, GLIS1, ZKSCAN4, BFSP1, UBQLN1, SOX10, ZNF536, MRGPRF, THUMPD3, S100A14, FOXF2, HOXA10, SETD7, KIF27, SUCLG2, LMOD1, LRRC27, VGLL4, ALDH1L2, ADAMTS9, ASCL2, HEATR3, LZTS2, FAM13B, ITGA5, MAB21L3, TMEM245, CCL14, TRIM27, IL12RB2, FGFR2, FAM3D, HPS3, ARMCX4, NKPD1, ACTR2, MAPK15, ARSL, CHUK, GALNT14, SACK1E, RIOK1, TNFRSF19, SPON1, FAM13C, SYNE3, SPDYC, RAB3D, CD109, RERGL, IFTAP, PDE2A, FKBP14, SSPN, PHOX2B, SHH, DCN, FBLN1, VGLL3, HIP1, PTGFR, SMOX, ZNF419, PTPN22, SCARA5, ZSCAN26, ENKUR, ROCK1, TLCD3A, POU2AF3, GLTP, CHRNB1, KIF7, SEC23A, LAMB2, FZD1, TMEM230, REP15, DIRAS3, EMX2, GFRA2, SPTBN4, PI16, RHOH, PLEKHH2, NRP1, SH3BP4, ENAH, MYH10, IL1R1, PTCH2, KIAA1614, IL17RD, HMCN1, GRIA4, SYT13, EPM2A, FKBP7, PDE3B, CA8, DZANK1, MPP2, KLF1, ST6GALNAC6, CAB39L, SRCIN1, TMX4, SESTD1, SBNO1, CNN1, STK32A, ME1, DOCK1, DHRS9, S100A16, DOK7, TBC1D19, ZCCHC12, MYOF, PTPRN2, ISLR, IL1RAP, SOD3, CD302, B4GALT2, PSTPIP2, HGFAC, SAMD11, MOB3A, CD99, TCEAL9, ONECUT2, ACAP2, TGFBR3, BMP7, PGLYRP2, THPO, ODAD4, ITGA8, DCK, EMP2, SLA2, SMCHD1, DOCK8, PLXDC1, LIFR, ABCC5, EVC, SYK, TPM2, CTNNAL1, DMPK, ANKS6, FKBP10, IFT56, SGPL1, MECOM, MARVELD1, GPR153, C1R, MYH11, KCNMB1, TMEM144, CAST, ZNF385C, FGFR1, IL11RA, FBLN5, TIMP2, BRSK1, SERF1A, CAPZA1, CDC42SE2, PIP4P2, PRELP, IKZF2, TMBIM6, AXIN2, FAM171A1, SELL, CABCOCO1, SPARC, PODN, TNS1, MBD2, C1QTNF2, CDK14, DIO2, ANKRD37, GMFB, GPRC5B, IRAK1BP1, GALE, CA3, CSRP2, SELENOM, VLDLR, PARVA, LSM4, ADAM28, ZEB1, NSUN7, FLNA, PLS3, PTPN18, KCNMA1, PRSS53, TOR1A, LOX, TACR2, PI15, SLC12A6, LBR, ZAP70, TLCD4, IL2RB, TEK, NT5DC2, RNASEL, SBF2, RRAGC, FBXW9, MAMSTR, MAGEE2, PCOLCE, PIK3CD, CD3D, RASGRP1, ATXN7L1, CFP, TAF4, SMTN, VCAN, FGD1, PLAC9, ARHGAP20, GRIN3A, SLC27A1, RAB8B, GFOD1, CSRP1, SCN7A, BRD4, EFEMP1, KIF2A, TTC21B, KPNA3, RNF139, AREL1, LINGO1, EDEM2, CALD1, ARHGAP29, NRIP3, COL6A1, FOXA3, TENT4B, GIPR, AOC3, CCDC102B, MON1B, SNX14, SUN1, GYG1, SCGN, TMTC2, ZFHX3, HTRA1, LRRC34, ATP1B2, STON1, TYW1, BGN, MAP1B, GXYLT2, AGFG1, ERN2, TMEM33, B9D1, NFIB, SULF1, DAGLA, LDB2, RAB3IL1, IL33, RHOBTB1, SETD6, DIP2C, PCSK6, COL4A1, RAB6B, FXYD1, RFTN2, MYO5B, FAT3, DENND11, DBN1, FMO5, CPOX, SNX25, CEP89, VPS41, TTC9, CD59, ATP2C2, RAB7B, FAM20C, SPINDOC, SHE, CXCL12, RASA2, LOXL1, NT5C3B, CLCF1, PTN, TRIM5, ASPN, TUT7, LUM, LAMP2, FAM171A2, NIN, TLE2, UBE2G1, ZNF853, ZNF397, PRR19, NAMPT, RBPMS2, ARHGEF40, CNOT11, HOXA3, HSPB8, GPR63, PFN2, PEX19, TPBG, ZBTB47, MID1, YBX3, BAZ1A, TMEM170A, TNS2, ITIH4, ECM2, SRGAP2, RELN, IGSF3, STK17B, FAXC, LURAP1, FOXO1, PALM, TMEM126B, SGSM1, AMOTL1, FNDC3B, NRTN, NRARP, DZIP1L, S100A13, NHS, DACH1, DMTN, CCL4, CAVIN1, P2RY14, PRKD1, IREB2, PNPLA7, CPA6, GNAI1, MBOAT7, SERPINH1, DENND2D, ANGPTL2, TUBA1A, PLCB1, HSD17B11, ELF1, ADAMTS17, IFITM3, ID3, DBT, GGNBP2, ANKRD44, CLIC4, PHLDB1, CPNE5, LPIN2, SFT2D1, GRK6, TMEM237, TSPAN2, ZFYVE26, ITPR2, RER1, ZNF316, CNOT12, TTC8, WWTR1, PAK2, SLC2A12, CENPB, SORBS1, OBSL1, PDZRN3, ALDH1A1, UBE2D3, STC1, MTURN, DPYSL5, COL27A1, TMEM45A, TRIM45, B4GAT1, CAP2, MYRIP, FZD4, CNN3, ANTXR1, MORN1, P2RY11, ITPR1, KYNU, SMYD1, ADGRF3, ADAMTS12, CCDC170, ABHD4, PEG3, SERTAD4, ACHE, CHGA, CPPED1, GALNT18, SPRED1, TGDS, SPDEF, NUDT6, KBTBD11, UBE4A, DNAL4, ATP2B4, CYRIB, CRIP2, EFEMP2, PPP2R2B, NME4, VCL, CRYBG1, ZNF165, ZNF532, BIRC3, NTHL1, TOMM70, S100A1, ANKIB1, NKD1, AEBP1, GHR, EXTL3, EVI2A, PPP2R5D, CGNL1, ARFGEF3, VKORC1, OAT, CHRNA3, RFLNA, METTL24, ZNF618, DMWD, SPSB1, CORO1B, GDNF, PHYKPL, ACTN1, ABCA9, GNA12, PRKACB, BLTP3A, PTPN14, CNOT6L, SRPX, SAMD9, IKBIP, ZNF496, KLK1, PTK2B, DYRK3, C9, ZCCHC24, LCP2, BPI, RXRG, ZNF423, ABCD3, IGF1R, S100A4, SCG5, RDX, ZNF629, NQO1, NCOA2, ADAM33, CFAP126, NKX2-2, ARF6, IL16, PORCN, UBALD2, GATA4, FEV, LASP1, RRM2B, OLFML2B, PTGIS, ARPC2, KLHDC8B, PLD2, TFF2, AGR3, PARD3B, ACTR1B, STAMBP, FCRL6, PAIP2B, FRK, OR51E1, STXBP1, THBS2, MCF2L, DNAJB4, ADGRD1, SORCS2, RDH13, TULP3, NIPBL, RBMS2, OPTC, NTN1, SHOC2, GLI2, ZHX1, PECR, ADAMTS5, PELI2, CDR2L, DENND3, PRKAA1, SLC8A1, MORN4, CLPTM1, DYNC1LI1, PTGER1, MIER1, CCDC149, EPB41L4A, GABRE, SELENON, TRIM16, CACNB2, MNS1, FBXO32, ABCA3, ZBTB2, FEM1C, JAM3, SPARCL1, RSU1, FGF9, KANSL1L, NFIA, SYT4, PSD4, AMIGO2, RSPO2, SRPK2, MRC2, SNAI2, MTSS2, LDLRAP1, GPC3, COQ10A, PALLD, CDH5, RIPOR1, HOXA2, NKIRAS2, MTG1, SLC60A1, ARL6IP1, PRPF40B, LNPEP, LPGAT1, IFT57, STX1A, LRRC55, AVPR2, IGFBP5, CYTH3, AMIGO1, FHL1, PDLIM4, STAP1, GCNT3, FFAR3, GK5, DTNA, PTPRC, ARNT2, ZDHHC9, RCN1, PRR16, AGR2, RHOT1, RAB10, TRIM44, ZBTB7C, NOD1, KLRD1, RNF141, ANGPT2, ACRBP, CDKN1C, CALU, NENF, ACTA2, JMJD1C, ESYT3, IDS, LRFN4, OSGIN1, SPRY2, UBE2D2, PPA2, SRPX2, PLA2G4A, PSMA6, VEGFC, PDE1A, SEMA4C, DNAJC18, MYO1C, WASF1, NAGLU, PLN, HACD4, ADGRA3, HOXA4, LYPD3, LGR5, MKS1, HSPB6, GFPT2, PTPN1, CTSK, BAG4, NEURL1, TMEM109, CD101, TDRD7, PWWP3B, MNX1, GPBP1, NDNF, NDRG2, ITIH5, UMAD1, DNAI4, CD7, SLMAP, LPAR1, CBFA2T3, CCDC17, PCLO, MAP3K1, ADAMDEC1, STX19, ERC1, PTPN6, MEDAG, VMP1, GOLM2, SIN3B, TANC2, CFAP36, DOCK10, ZZEF1, KIF26B, SMAD6, ATP6V1A, SLC2A9, DNAJC13, TCAF1, NR2F2, RAB11FIP1, GUCY1A1, NXN, NUP153, SLIT3, SLC27A3, CDC42EP1, CD276, SSC5D, TEAD2, PGM5, SH3PXD2A, NUDT21, PARN, ABCA2, ANKRD45, PTPRG, AQP11, CSNK2A1, TCFL5, AOAH, GLIS2, SMIM1, ACBD5, RCC1L, SHANK2, LNPK, PHTF2, PLXNB1, F2RL2, FILIP1, COL6A2, COLGALT1, DCBLD2, BNIP3, CYFIP2, STK26, PLXND1, FDX1, PLXNB3, SEMA3C, SYP, CABYR, SLC16A12, RAB36, FOXA2, NSUN6, RBL1, CST6, IFI44L, APBB2, GPR174, H2BC5, HELZ, LTBP3, RAP1B, CCDC8, LHFPL6, TRAPPC11, TYRO3, SLC30A9, FRY, WLS, TNXB, MANEAL, KCTD15, RLF, DUSP4, STX12, SPIN2A, GLI3, PRRT1, RBFOX2, PM20D2, ADIRF, ETV5, RRAS2, MAGED2, RTL6, SPINK4, DCX, HRCT1, WHR1, FBN1, ADAM12, TRIM47, RNF150, MMD2, ANGPT4, NOL3, STXBP6, FAHD2A, GDI2, ZNF214, HYPK, FERMT2, SYNC, PCED1A, MLEC, SERPINB6, LYNX1, SLC28A3, PPP2CA, SLC25A41, FLVCR1, MAN1C1, ANXA1, TPMT, HES1, KCNN4, SLAMF6, PTP4A2, USHBP1, EIF4G3, EPSTI1, MICU3, SLC2A10, AMOT, NFIX, SPRY1, HMGA2, POPDC1, TSEN54, BZW1, MARCHF3, EGR3, DZIP1, P3H4, PPP6R3, PKD2, TMEM44, SPR, GRHL1, PTPRJ, TEAD1, FAM120C, RTN4RL1, TGFB1I1, HEG1, SMARCA1, ADAMTSL3, AKNA, MYCBP2, GPX8, CDH17, DOCK11, CIMAP1D, SHF, ECE2, B3GNT3, CAP1, SHROOM4, MESD, TMEM59L, DHX57, CD320, NLE1, CPAMD8, SERPINF1, ITM2C, CDH3, SIX5, AOX1, WNT4, P4HTM, ZNF239, CAMK1, ADAMTSL2, ARHGEF10, SH3RF3, PDE1C, LYPLA1, MPP3, CNKSR3, TRAF5, GSAP, B4GALT6, AGAP2, RGS6, FRZB, ZNF667, KIAA1549L, ADAMTS2, MOB1A, AKAP6, PIEZO1, USP38, APBB1, ICA1, ENOX1, GAPT, STING1, FGF10, HSPB7, ZFP62, CRTAP, NCOA3, PKD1, PPIC, ST8SIA2, PTOV1, GNB4, THBS3, RAMP1, CHPF, ZBED8, GEM, CECR2, CMTM8, ZNF706, ZNF521, LZIC, SLC43A1, TMEM25, CCDC40, RB1, CRACR2B, PEBP4, USP35, PDE7B, OSCP1, MYO1B, WNK1, SEPTIN10, VWA5B2, PJA1, FERMT3, WSCD2, B3GNT8, SELENBP1, PCDHGC3, ADGRL2, RHOBTB3, GALNT5, LIMS1, CYTH4, CD96, PPP1R3C, LRAT, NDN, IFITM5, ANO8, DDR2, RFFL, CRYBG3, CALCRL, RNF43, MYOM1, FGFR4, SLC49A3, DES, HRH2, CACNA2D1, CSNK1E, ZNF25, COL8A2, CCDC28B, PXK, RABGAP1L, CTF1, JAK1, TWIST1, PARD6G, GPLD1, FSTL3, KLHL23, SYNM, PPFIBP1, ZNF217, FES, RPGRIP1, SGCE, SLC22A3, SMOC2, ISYNA1, PHLDA2, CD247, UBE2Z, KIF26A, RBL2, FAM78B, REG4, ZNF84, OLFML1, EIF2AK1, CBL, MVB12B, NKAPL, ERAP2, MFAP4, EHD2, PDS5A, PROM1, FBLN7, HMG20B, PHLDB3, SERTM1, TRIP6, CSF2, GPM6B, CAVIN2, TP53INP2, LIMCH1, RAC2, TSHZ3, XCL1, SLC39A4, PKHD1L1, SPMIP6, RARG, RASGRF2, ZNF503, FOXD2, NYNRIN, BTD, IGFBP7, XG, DDX3X, ARMC9, GATM, CORO7, RNF44, GTF2IRD2, RAB21, CRYAB, WDR19, ID4, CCND3, NCAM1, EDA, RBAK, KPNA4, TBC1D16, ILDR2, STIMATE, SRGAP1, FNDC4, FBXO41, BROX, FKBP9, CHRM1, CLSTN3, OAZ2, RIMS1, RGS5, RSAD1, RBPMS, IKZF3, WIPF1, OSR1, MICAL1, THRB, MACC1, UGT8, HAND2, AOPEP, PICALM, SGCB, SLC16A1, MEX3B, EVC2, SEMA6C, MTDH, BNC2, SMG7, LTBP4, CDH2, ZC3H7B, FN1, CD248, USP24, XRCC3, PCOLCE2, MYL9, COL14A1, NBDY, POFUT3, CRIM1, NFATC3, GNG11, CNTLN, FAT4, COL1A1, ARHGEF9, KRT7, ARID1A, WFDC2, FAM174B, NUDT9, AHNAK2, PTCH1, MCC, CAV2, PPP2R5E, LTBP1, MAN2A1, HID1, SASS6, SEMA4D, C4A, PDLIM3, TPSB2, WIPI1, PPP1R36, THSD4, CACNA1A, COL1A2, LCAT, GAL3ST1, NEXN, MGP, KANK2, NLGN2
